Source: Rummagene, which extracts columns of genes from supplementary tables. Genes are given as human symbols even where the study used another organism, and not in the table's order.

Genes (9): ARNT ELAVL4 FLT1 FLT4 HIF1A HIF3A KDR VEGFA VEGFC
Column: 1753-6561-5-S9-S36.nxml--Gene
Caption: For the **2**  Gene-phenotype association analysis using population-based dataARNTELAVL4FLT1FLT4HIF1AHIF3AKDRVEGFAVEGFC

Paper: PMC3287872
